Gene lists read by software from the paper's tables and supplementary files (Rummagene). Names were converted to human gene symbols, whatever the organism studied; row order is not kept.

Genes (425): A1BG, A2M, AARS1, ABRACL, ACE, ACTB, ACTG1, ACTN1, ADAMDEC1, ADAMTS13, ADAMTSL2, ADIPOQ, AFM, AGT, AHSG, AK1, ALB, ALCAM, ALDOA, ALDOB, AMBP, ANGPTL3, ANK1, ANPEP, ANXA1, ANXA3, ANXA6, AOC3, APCS, APMAP, APOA1, APOA2, APOA4, APOA5, APOB, APOC1, APOC3, APOC4, APOD, APOE, APOF, APOH, APOL1, APOM, ARHGDIB, ARPC2, ATP5F1B, ATRN, ATRX, AZGP1, B2M, BCHE, BIN2, BLVRA, BLVRB, BPIFB1, BST1, BTD, C16orf46, C1QA, C1QB, C1QC, C1R, C1RL, C1S, C2, C3, C4A, C4B, C4BPA, C4BPB, C5, C6, C7, C8A, C8B, C8G, C9, CA1, CA2, CA6, CADM1, CALD1, CALR, CAMP, CAP1, CAPNS1, CAT, CAVIN2, CCDC126, CCT6A, CD109, CD14, CD163, CD44, CD5L, CD99, CDH1, CDH13, CDH5, CDHR2, CEACAM1, CES1, CETP, CFB, CFD, CFH, CFHR1, CFHR2, CFHR3, CFHR5, CFI, CFL1, CFP, CHL1, CKM, CLC, CLEC3B, CLIC1, CLU, CNDP1, CNN2, COL18A1, COL5A1, COL6A1, COL6A3, COLEC10, COLEC11, COMP, CORO1A, CP, CPB2, CPN1, CPN2, CPQ, CRTAC1, CSF1R, CST3, CTBS, CTSD, CTSG, DBH, DDX49, DPEP2, DPP4, DSG2, ECM1, EFEMP1, EIF2B4, ENO1, ENPP2, EPX, EXOC5, EXTL2, F10, F11, F12, F13A1, F13B, F2, F5, F7, F9, FAH, FBLN1, FBLN5, FCGBP, FCGR2A, FCGR3A, FCN2, FCN3, FERMT3, FETUB, FGA, FGB, FGFBP2, FGG, FIGN, FLNA, FLNC, FLT4, FN1, FUCA1, FUCA2, GANAB, GAPDH, GC, GCA, GGH, GLIPR2, GNPTG, GOLM1, GP1BA, GP5, GPI, GPLD1, GPX3, GSN, GSTO1, GSTP1, HABP2, HBB, HBD, HBG1, HBG2, HEG1, HGFAC, HLA-A, HMBS, HP, HPR, HPX, HRG, HSP90AB1, HSP90B1, HSPA5, HSPA8, HSPD1, HSPG2, HYOU1, ICAM1, ICAM2, ICOSLG, IGFALS, IGFBP1, IGFBP2, IGFBP3, IGL, IGLL1, ILK, ITGA2B, ITGB1, ITGB3, ITIH1, ITIH2, ITIH3, ITIH4, KIF26B, KLKB1, KNG1, KRT1, KRT10, KRT14, KRT16, KRT2, KRT5, KRT6A, KRT6B, KRT9, KRTDAP, LAMP2, LBP, LCAT, LCN2, LCP1, LDHA, LDHB, LGALS3BP, LILRA3, LIMS1, LPA, LRG1, LTA4H, LTBP1, LTF, LUM, LYVE1, LYZ, MAN1A1, MARCO, MASP1, MASP2, MB, MBL2, MINPP1, MMP2, MMP9, MMRN1, MON1A, MPO, MRC2, MSN, MTPN, MYH9, MYL6, NAGLU, NCAM1, NEO1, NPAT, NR2E3, NRP1, OAF, OGN, OIT3, OMD, ORM1, ORM2, OTUD7B, P4HB, PARK7, PARVA, PARVB, PCSK9, PCYOX1, PDIA3, PDIA6, PDLIM1, PEPD, PFN1, PGD, PGK1, PGLYRP2, PI16, PIGR, PKD1L1, PKM, PLA2G7, PLEK, PLG, PLTP, PLXDC2, PNP, PON1, PON3, POSTN, PPBP, PPIA, PPIB, PRDX2, PRDX6, PRG2, PRG4, PRKCSH, PROC, PROCR, PROS1, PROZ, PTGDS, PTPN23, PTPRG, PTPRJ, PVR, PZP, QSOX1, RAB27B, RAN, RAP1B, RBP4, REEP6, ROBO4, RSU1, S100A11, S100A8, S100A9, S100P, SAA1, SAA2, SACK1B, SELENBP1, SELENOP, SELL, SERPINA1, SERPINA10, SERPINA11, SERPINA3, SERPINA4, SERPINA5, SERPINA6, SERPINA7, SERPINC1, SERPIND1, SERPINE1, SERPINF1, SERPINF2, SERPING1, SHBG, SLC4A1, SNCA, SOD2, SOD3, SPARC, SPARCL1, SPP2, SPTA1, SRGN, STOM, STXBP5, TAGLN, TAGLN2, TF, TFRC, TGFBI, THBS1, THBS4, TKT, TLN1, TMSB4X, TNC, TNRC6B, TNXB, TPI1, TPM4, TTR, TUBA4A, TUBB1, TXN, TYMP, UNC13D, USE1, VASN, VASP, VCAM1, VCL, VCP, VNN1, VTN, VWF, WDR1, WRN, YWHAB, YWHAE, YWHAZ, ZNF644, ZSWIM6, ZYX
Column: 41467_2024_52136_MOESM4_ESM.xlsx-Discovery_Cohort-Untargeted-Unnamed_1

Genes (198): A1BG, A2M, ACTN1, ADIPOQ, AFM, AGT, AHSG, ALB, ALDOA, AMBP, ANPEP, APCS, APOA1, APOA2, APOA4, APOB, APOC1, APOC2, APOC3, APOC4, APOD, APOE, APOF, APOH, APOL1, APOM, ATRN, AZGP1, BCHE, BTD, C1QA, C1QB, C1QC, C1R, C1RL, C1S, C2, C3, C4A, C4BPA, C4BPB, C4B_2, C5, C6, C7, C8A, C8B, C8G, C9, CA1, CD14, CD5L, CDH1, CDH5, CETP, CFB, CFD, CFH, CFHR2, CFI, CFP, CLEC3B, CLU, CNDP1, COLEC11, COMP, CP, CPB2, CPN1, CPN2, CRTAC1, CST3, ECM1, EFEMP1, F10, F11, F12, F13A1, F13B, F2, F5, F9, FBLN1, FCGBP, FCGR3A, FCN2, FCN3, FERMT3, FGA, FGB, FGG, FLNA, FN1, GAPDH, GC, GP1BA, GPLD1, GPX3, GSN, HABP2, HBA2, HBB, HBD, HGFAC, HP, HPR, HPX, HRG, HSPA5, IGFALS, ITGA2B, ITGB3, ITIH1, ITIH2, ITIH3, ITIH4, JCHAIN, KLKB1, KNG1, KRT1, LBP, LCAT, LCP1, LGALS3BP, LOC102723407, LOC102724971, LPA, LRG1, LUM, LYZ, MASP1, MBL2, MST1, MYH9, MYL6, ORM1, ORM2, PARVB, PF4, PFN1, PGLYRP2, PI16, PKM, PLG, PLTP, PON1, PON3, PPBP, PRDX2, PRG4, PROC, PROCR, PROS1, PZP, QSOX1, RAP1B, RBP4, S100A8, S100A9, SAA1, SAA2, SAA4, SELENOP, SELL, SERPINA1, SERPINA10, SERPINA3, SERPINA4, SERPINA5, SERPINA6, SERPINA7, SERPINC1, SERPIND1, SERPINF1, SERPINF2, SERPING1, SH3BGRL3, SHBG, SPP2, TAGLN2, TF, TFRC, TGFBI, THBS1, THBS4, TLN1, TNXB, TPM4, TTR, TUBA4A, TUBB, TUBB1, VASN, VCL, VTN, VWF, YWHAZ, ZYX
Column: 41467_2024_52136_MOESM4_ESM.xlsx-Validation_Cohort_Untargeted-2021_validation_sample_cohort

Paper: PMC11379914
